Paper: PMC8292594
Gene lists read by software from the paper's tables and supplementary files (Rummagene). Names were converted to human gene symbols, whatever the organism studied; row order is not kept.

Column: annrheumdis-2021-219884supp002.xlsx-SuppTable3-Supplementary_Table_3_Colocalization_results_for_any_SNP-eGENE-Tissue_combination
Genes (72): AIF1 APOM B3GALT4 BRD2 C2 C6orf15 C6orf47 CDSN CFB CLIC1 CSNK2B CUTA DDAH2 DHX16 EHMT2 FKBPL GABBR1 GNL1 GPANK1 GPSM3 HFE HLA-DMA HLA-DOA HLA-G HSPA1A HSPA1L IER3 ITPR3 KIFC1 LEMD2 LSM2 LTA LY6G5C LY6G6F MOG MPIG6B MRPS18B MUC21 NCR3 NELFE NEU1 NRM PHF1 PPP1R10 PPP1R18 PPT2 PRR3 PSG1 PSMB8 RGL2 RING1 RNF39 RPP21 RXRB SAPCD1 SCAND3 SLC39A7 SLC44A4 SYNGAP1 TNF TNXB TRIM10 TRIM31 TRIM40 TUBB UQCC2 VARS1 VPS52 VWA7 ZBTB22 ZFP57 ZNF311
